Source: Rummagene, which extracts columns of genes from supplementary tables. Genes are given as human symbols even where the study used another organism, and not in the table's order.

Genes (57): APC, AXIN1, AXIN2, BTRC, CALM1, CCND1, CHSY1, CSNK1A1, CTBP1, CTNNB1, CTNNBIP1, CXADR, CYP4V2, DVL1, DVL2, EP300, FBXW11, FOSL1, FZD1, FZD2, FZD3, FZD4, FZD5, FZD6, FZD7, GSK3B, HSPA12A, JUN, KREMEN1, LRP5, LRP6, MAPK8, MTFP1, MTSS1, MYC, NAV2, NFATC1, NLK, PORCN, PPARD, PRICKLE1, PRMT6, RHOA, RUVBL1, SFRP1, SKP2, SOX17, TCF7, TCF7L1, VANGL2, WNT10A, WNT3, WNT3A, WNT5A, WNT6, WNT7A, WNT7B
Column: 41392_2020_397_MOESM1_ESM.docx-0-Gene_Symbol
Caption: aggressive clinical features, poor overall survival, and high recurrence rate of patients (Supplmentary Fig. **S1**)  Supplementary Materials for A WNT7B-m6A-TCF7L2 positive feedback loop promotes gastric cancer progression and metastasis

Genes (78): APC, AXIN1, BOD1, BTRC, CALM1, CCN4, CCND1, CCND2, CHSY1, CSNK1A1, CTBP1, CTNNB1, CTNNBIP1, CXADR, CYP4V2, DAB2, DKK3, DVL1, DVL2, EP300, FBXW11, FGF4, FOSL1, FRAT1, FRZB, FZD1, FZD2, FZD3, FZD4, FZD5, FZD6, FZD7, FZD8, FZD9, GSK3B, HSPA12A, JUN, KREMEN1, LEF1, LRP5, LRP6, MAPK8, MT1A, MTFP1, MTSS1, MYC, NAV2, NFATC1, NKD1, NLK, PITX2, PORCN, PPARD, PRICKLE1, PRMT6, RHOA, RUVBL1, SFRP1, SFRP4, SKP2, SOX17, TCF7, TCF7L1, VANGL2, WIF1, WNT1, WNT10A, WNT11, WNT2, WNT2B, WNT3, WNT3A, WNT4, WNT5A, WNT6, WNT7B, WNT8A, WNT9A
Column: 41392_2020_397_MOESM1_ESM.docx-1-Gene_Symbol

Paper: PMC7851143
